Paper: PMC11066091
Gene lists read by software from the paper's tables and supplementary files (Rummagene). Names were converted to human gene symbols, whatever the organism studied; row order is not kept.

Column: 41598_2024_Article_60444.nxml-Table_1-Marker
Genes (6): CARTPT, CDH6, HOXD10, RBPMS, SATB2, THY1
